Gene lists read by software from the paper's tables and supplementary files (Rummagene). Names were converted to human gene symbols, whatever the organism studied; row order is not kept.

Genes (13): A2M, B2M, CCL1, CCL17, CRP, FABP3, IL10, IL18, IL5, IL6, IL7, PPY, TPO
Column: DAD2-12-e12039-s001.docx-0-Unnamed_0
Caption: Supplemental Table 1. CV, LLOD, and HHOD for each assay split by serum and plasma  Click here for additional data file

Paper: PMC7327223
